Paper: PMC9776974
Source: Rummagene, which extracts columns of genes from supplementary tables. Genes are given as human symbols even where the study used another organism, and not in the table's order.

Column: cells-11-04068.nxml--PTM_w_No_Ez
Caption: not been described or that have been described with no associated kinases for phosphorylation. **Table 2**  Substrates and regulated phosphosites not described before (No PTM) or described with no kinase-associated (PTM w/No Ez) following iPTMNet analysis. Phosphosites with increased phosphorylation are in red and those with decreased phosphorylation are in blue. Gene symbols and the position of phosphosite in the proteins are shown. They are grouped by biological processHNRNPMSF1ADARAHNAK2AKAP12ANAPC1BCLAF1CSNK1EIFNAR1PPFIBP1PRKD1RAB28RIOK2
Genes (19): SMARCA5 GSK3B MAP1B RAB7A HSP90AA1 MYH9 GORASP2 EIF4G1 PLEC EIF4G3 RB1CC1 PDIA4 MYO9B EIF5B AARS1 MARCKS CHMP2B MYO18A ATRX

Column: cells-11-04068.nxml--PTM_w_No_Ez_1
Genes (15): SMARCA1 KIF23 MAP1A KIF26B SYNPO GOLGA4 GORASP2 LIMA1 PCM1 MARCKS NOLC1 CEP192 LMNA LARP4 MAP4K4

Column: cells-11-04068.nxml--Unnamed_4
Genes (23): SNX29 RPL37 PALM2AKAP2 RPL24 AKAP12 SRRM2 RPL27A RPLP2 AKAP11 GLI2 CCNL1 RABEP1 AHNAK FASN RAB3GAP1 RIOK2 CAMK2D LARP1 PNN ATF7IP SRSF2 COIL PTPN14

Column: cells-11-04068.nxml--Unnamed_6
Genes (13): SF1 ADAR RAB28 HNRNPM ANAPC1 AHNAK2 PPFIBP1 RIOK2 AKAP12 PRKD1 IFNAR1 BCLAF1 CSNK1E
